Gene lists read by software from the paper's tables and supplementary files (Rummagene). Names were converted to human gene symbols, whatever the organism studied; row order is not kept.

Genes (6): BAG6 C6orf47 CLIC1 GPANK1 MSH5 PRB3
Column: fmicb-12-648560.nxml--Mice_groups
Caption: were detected using the drug preparations under investigation (data not shown). As depicted in **Table 2**  Bacterial skin count and mortality of various groups examined under different treatment conditionsG1G2G3G4G5G6G7F-value

Paper: PMC8488261
